Gene lists read by software from the paper's tables and supplementary files (Rummagene). Names were converted to human gene symbols, whatever the organism studied; row order is not kept.

Genes (18): SHB, HSPB1, DOCK1, CTNND1, AXL, CYFIP1, CALM2, PIK3R1, VEGFD, ITGAV, ROCK2, NRP2, PAK1, WASF2, NRP1, SPHK1, CYBB, CTNNB1
Column: pone.0292579.s019.docx-0-Symbol
Caption: 2.56×10−3. Multiple genes in the VEGF signaling pathway were up-regulated as well (S4 and **S5**)  Significantly up-regulated genes involved in the REACTOME pathway “signaling by VEGF” in the aggregated gene-eigenvector.(DOCX)  Click here for additional data file

Genes (56): DIO3, ANGPTL4, SMAD3, TF, EGR1, DDIT4, EPAS1, FOSL2, PLAT, HIF1A, CCL2, PENK, BMP2, TGFBR2, MMP14, BCL2, CXCL12, PLOD2, TGFB1, BIRC2, THBS1, MMP12, PPARGC1A, CXCR4, CFLAR, POSTN, NOX4, PAK1, HK2, ITGA2, PDGFA, REST, NR4A2, INSR, LDHA, MUC1, APAF1, BCL2L1, PLAU, IL1B, REG1A, TGFB2, HK1, VCAM1, TNFRSF1A, NF1, MMP3, CRYAB, EDNRA, SOX4, VEGFD, ICAM1, CD24, TGFB3, MMP2, TEK
Column: pone.0292579.s021.docx-0-Symbol
Caption: in the KEGG “HIF-1 signaling pathway”, 24 significantly up-regulated genes were related to hypoxia. **S7 Table**  Significantly up-regulated genes related to hypoxia in the aggregated gene-eigenvector.(DOCX)  Click here for additional data file

Genes (23): HK1, NFKB1, IL6, MKNK2, SERPINE2, EGF, PFKFB3, SERPINE1, PIK3R1, HK2, HIF1A, EGR1, TF, INSR, ANGPTL4, ALDOB, BCL2, CYBB, EFEMP1, LDHA, STAT3, TEK, EGFR
Column: pone.0292579.s020.docx-0-Symbol
Caption: species (Fig 2C), we found 23 genes were significantly up-regulated in the aggregated gene-eigenvector (**S6 Table**)  Significantly up-regulated genes involved in the KEGG “HIF-1 signaling pathway” in the aggregated gene-eigenvector.(DOCX)  Click here for additional data file

Genes (6): NFATC2, SPHK1, PTGS2, PIK3R1, HSPB1, PLA2G4A
Column: pone.0292579.s018.docx-0-Symbol
Caption: p = 2.56×10−3. Multiple genes in the VEGF signaling pathway were up-regulated as well (**S4**)  Significantly up-regulated genes involved in the KEGG “VEGF signaling pathway” in the aggregated gene-eigenvector.(DOCX)  Click here for additional data file

Genes (128): CCL2, TGFBR2, PTGS2, CFH, SPHK1, FGFR1, WASF2, FGF10, CYP1B1, TNFRSF1A, AMOTL1, PTPN14, GADD45A, EPHB4, AQP1, LIF, CCL11, ADAM8, CYBB, CALD1, FBLN5, ADAMTS9, LGALS3, AGO2, ITGB8, ROCK2, EGF, ANPEP, NRP2, RBPJ, PDPN, SERPINF1, ZC3H12A, TEK, PTPRB, SFRP1, COL4A2, FGFR2, EPHB3, CTNNB1, SEMA6A, SASH1, ANXA1, RNF213, HGF, FLNA, TJP1, THBS2, FGF2, CASP8, CALCRL, TCF4, ADAM12, ANXA3, ANXA2, MYH9, FMNL3, EPHB2, SPRY2, SYK, ITGA5, PLAU, FGFBP1, SERPINE1, ITGAV, DCN, HDAC7, PDGFRB, COL15A1, HSPB1, THBS4, CLIC4, DDAH1, MMP2, JAK1, VEGFD, LEMD3, SMOC2, PTPRM, LRG1, HIPK2, BMPER, IL6, CXCL10, SHB, IL1B, UBP1, KLF5, SRPX2, SP100, ADAMTS1, PARVA, NFE2L2, MMP14, NUCLEOLIN, APOD, ANGPTL4, SAT1, FGFRL1, JAG1, FN1, NR4A1, RSPO3, HHEX, CXCL8, TNFAIP2, SLIT2, STAT3, KLF4, ELK3, NRP1, THBS1, TGFB2, GATA6, JUN, RUNX1, RHOJ, SPRED1, PPP1R15A, C3, TGFA, NF1, PDGFA, HK2, ARHGAP22, HIF1A, B4GALT1, EPAS1
Column: pone.0292579.s016.docx-0-Symbol
Caption: found 130 significantly up-regulated genes (p<0.05) were involved in the angiogenesis-related GO biological processes (**S2 Table**)  Significantly up-regulated genes involved in the angiogenesis-related GO biological processes in the aggregated gene-eigenvector.(DOCX)  Click here for additional data file

Genes (23): ADAM12, TEK, IL1R1, ADAM10, ANPEP, CD44, PDPN, SELP, ICAM1, SELE, PODXL, CD86, ADAM8, KLF4, ADAM9, DCBLD2, NOTCH2, VCAM1, LYVE1, CD93, ANTXR1, VWF, CXCL16
Column: pone.0292579.s017.docx-0-Symbol
Caption: p = 8.74×10−3. Moreover, a collection of angiogenic EC marker genes were significantly up-regulated (**S3 Table**)  Significantly up-regulated endothelial cell marker genes in the aggregated gene-eigenvector.(DOCX)  Click here for additional data file

Paper: PMC10564241
